Gene lists read by software from the paper's tables and supplementary files (Rummagene). Names were converted to human gene symbols, whatever the organism studied; row order is not kept.

Genes (12): CLCN5, DPY19L4, DUSP16, FOSB, ILDR2, MCTS1, NFAT5, SEMA6A, SLC35A3, TMEM41B, WNK3, ZNF483
Column: 12864_2021_Article_8099.nxml--Gene
Caption: Analysis of vitrification effect separately in adult and juvenile samples identified 2**1**  Genes responsive to vitrification in both adult and juvenile testicular tissuesAdultFOSBTMEM41BSLC35A3SEMA6ADPY19L4CLCN5ILDR2NFAT5DUSP16ZNF483MCTS1WNK3LOC101090710LOC102899228LOC109497486LOC111559448LOC111561755LOC111558666

Genes (1135): A4GALT, AADACL3, ABCC12, ABCC6, ABHD2, ABHD8, ABLIM1, ABRACL, ACE, ACKR4, ACOT12, ACOT7, ACRBP, ACRV1, ACSF2, ACTL10, ACTL7B, ACTRT3, ACYP1, ADAD1, ADAM23, ADAM32, ADAM33, ADCY10, ADD2, ADGB, ADGRG3, ADSS2, AFF3, AGBL1, AGBL2, AGBL5, AGPAT3, AGT, AGTPBP1, AK8, AK9, AKAP3, ALDH5A1, ALK, ALLC, ALPK1, AMER1, AMH, AMHR2, ANGPTL2, ANK2, ANKAR, ANKDD1A, ANKEF1, ANKRD35, ANKRD42, ANKRD54, ANKRD55, ANXA3, AP2B1, APOA4, AQP11, AQP3, ARHGAP18, ARHGAP19, ARHGAP30, ARHGAP33, ARHGAP9, ARHGDIG, ARHGEF3, ARHGEF40, ARHGEF9, ARL4A, ARMC12, ARMC2, ARMC3, ARNT2, ART5, AS3MT, ASB5, ASCC2, ASPG, ASRGL1, ATF3, ATG10, ATL1, ATOX1, ATP1A4, ATP4A, ATP6V1E2, ATP6V1G2, ATP7B, ATXN2L, AURKA, AXDND1, B2M, B4GALNT1, BACH2, BAG5, BBIP1, BBS7, BCAN, BCL2L14, BICD1, BIN2, BIRC7, BMP1, BORCS6, BPIFB4, BRDT, BSCL2, BSPRY, C1QTNF1, C1QTNF2, C1QTNF3, C2CD4B, C5, CABCOCO1, CABYR, CACNA1I, CALCOCO2, CALR3, CAMK2N2, CAMKV, CARHSP1, CARNS1, CASP3, CATSPER2, CATSPER3, CATSPER4, CATSPERB, CATSPERD, CATSPERG, CATSPERT, CATSPERZ, CBY2, CC2D2B, CCDC116, CCDC13, CCDC136, CCDC141, CCDC146, CCDC150, CCDC152, CCDC154, CCDC157, CCDC158, CCDC169, CCDC171, CCDC175, CCDC178, CCDC180, CCDC181, CCDC183, CCDC187, CCDC24, CCDC27, CCDC30, CCDC33, CCDC39, CCDC40, CCDC42, CCDC62, CCDC63, CCDC69, CCDC7, CCDC8, CCDC81, CCDC83, CCDC85A, CCDC87, CCDC88A, CCDC88B, CCDC89, CCDC91, CCKBR, CCM2L, CCNA1, CCNB2, CCP110, CCT6B, CCT8L2, CD164L2, CDC14A, CDC20, CDC42EP5, CDCA2, CDCA3, CDHR2, CDK14, CDKL2, CDKL3, CDKL4, CDKN1A, CDKN2B, CDKN2C, CDKN3, CDR2, CDR2L, CENPT, CENPU, CEP120, CEP126, CEP128, CEP164, CEP63, CERS3, CFAP126, CFAP157, CFAP210, CFAP221, CFAP36, CFAP43, CFAP44, CFAP45, CFAP46, CFAP52, CFAP58, CFAP61, CFAP69, CFAP70, CFAP77, CFAP92, CHAD, CHAF1A, CHD5, CHGA, CHIT1, CHP2, CIDEA, CIMIP2A, CIMIP4, CKB, CLCN4, CLDN34, CLDN4, CLEC4G, CLEC7A, CLIC1, CLMN, CLPB, CLSTN3, CLXN, CNBD2, CNGA3, CNIH2, CNN3, CNTFR, CNTN5, CNTRL, COG4, COIL, COL18A1, COL28A1, COL8A2, COL9A1, COLEC12, CORIN, CPE, CPEB2, CPS1, CPT1C, CRAT, CREM, CRISP2, CRMP1, CSF1, CSRNP3, CT83, CTNNA2, CTNNA3, CTSF, CTSS, CTTNBP2, CUL3, CXCL10, DAB1, DAPK1, DAW1, DCDC2C, DCP1B, DCST1, DCST2, DCUN1D1, DDX4, DEPDC7, DES, DEUP1, DGAT2, DGKA, DGKH, DHX58, DIAPH3, DIPK1B, DLG2, DNAAF1, DNAAF11, DNAAF19, DNAH1, DNAH11, DNAH12, DNAH14, DNAH6, DNAH7, DNAH8, DNAI1, DNAI3, DNAJB13, DNAJC27, DNAJC5G, DNALI1, DNASE2B, DNER, DNHD1, DNPEP, DOK4, DPCD, DPY19L2, DR1, DRC1, DRC10, DRC11L, DRC2, DRC3, DRC8, DRC9, DSCAML1, DSP, DTX4, DYM, DYNC2H1, DYNC2I1, DYNLRB2, DYRK3, DZIP1, EBF4, ECHDC3, ECT2L, EDIL3, EFCAB6, EFCAB7, EFEMP2, EFHB, EFHC1, EFNA1, EHD1, ELAPOR1, ELFN2, ELL3, EMILIN3, ENKUR, ENO4, EPHA10, EPHX3, ERAP1, ERBB2, ERICH2, ERLIN2, ERLN, ERN2, ERO1B, ESM1, ESYT3, ETV2, EVI5L, EXD2, EXD3, EXO5, FAAH, FAM107A, FAM107B, FAM135A, FAM135B, FAM167A, FAM170A, FAM184A, FAM186B, FAM217A, FAM221B, FAM222A, FAM229A, FAM25A, FAM50B, FAM76A, FANCF, FANK1, FBLN7, FBXL7, FBXO15, FBXO24, FBXO39, FBXO43, FBXW10B, FCRLB, FHAD1, FHDC1, FHL5, FILIP1L, FLACC1, FLRT1, FLRT3, FMN1, FMNL3, FNDC8, FOXB1, FOXG1, FOXI3, FOXJ1, FOXM1, FOXO6, FREM2, FSIP1, FSIP2, FZD2, G6PC3, GALE, GALK2, GALNT3, GALNTL5, GAPDHS, GARIN1A, GARIN5A, GARIN5B, GCNT3, GCNT7, GDF9, GIT1, GK2, GKAP1, GLDC, GLIPR1L2, GLIPR2, GLT1D1, GMCL1, GNB1L, GNG2, GNG3, GPR135, GPR158, GRAMD1C, GRAMD2A, GRAP2, GRB7, GREM2, GRK4, GRM8, GSC, GSDMD, GSTO2, GTF2A1L, GTSF1, HACE1, HAGHL, HAPLN3, HARBI1, HASPIN, HAUS2, HDGFL1, HEATR4, HEBP2, HELZ2, HEMGN, HENMT1, HEPHL1, HERC6, HGFAC, HHATL, HHIPL1, HIP1, HMBS, HNF1B, HOOK1, HOXD3, HPSE, HPSE2, HR, HSFX4, HSH2D, HSPA14, HTR3B, HYDIN, IAH1, IFI27L2, IFI44, IFI44L, IFI6, IFIT3, IFNE, IFT22, IFT81, IGFBP2, IGFN1, IGLON5, IL17RC, IL31RA, INHA, INPP1, IQCE, IQCF3, IQCH, IQCK, IQCM, IQCN, IRAK1BP1, IRF1, IRX4, ISG15, ITIH1, ITPRIPL1, IZUMO4, JHY, JUN, KAT7, KATNAL1, KATNAL2, KATNB1, KCNB2, KCNH4, KCNK18, KCNMA1, KCNQ5, KCNT1, KCP, KIAA0586, KIAA1755, KIF17, KIF26B, KIF27, KIF2B, KIF2C, KIF7, KIF9, KIRREL1, KLF4, KLF5, KLHDC8A, KLHDC8B, KLKB1, KRT8, L3MBTL2, LAMB2, LAMB3, LARP1B, LBHD1, LCA5L, LDAF1, LDHAL6B, LDHC, LEKR1, LETM2, LGALS9, LHFPL4, LHX1, LIG3, LIMD1, LIN37, LIN7A, LIPE, LIPG, LMNTD1, LNP1, LPAR5, LPIN1, LPP, LRAT, LRGUK, LRMDA, LRP2BP, LRRC10B, LRRC17, LRRC23, LRRC27, LRRC34, LRRC36, LRRC46, LRRC49, LRRC56, LRRC73, LRRCC1, LRRIQ1, LRTM3, LTC4S, LUZP2, LYRM7, LZTFL1, MAGEL2, MAK, MAL, MAMDC2, MAMDC4, MAP7, MAPK11, MAPK13, MAT1A, MB, MCF2L, MCIDAS, MDC1, MDH1B, MEA1, MEMO1, MEPCE, MFF, MGAT4D, MINDY4, MIP, MISP3, MKRN1, MLF1, MMEL1, MMP24, MNMIP1, MNS1, MORN2, MORN3, MPI, MPIG6B, MPP7, MPZL2, MRC1, MRGBP, MROH2A, MROH7, MROH8, MROH9, MS4A13, MST1, MTFR1, MTIF3, MTMR11, MYBL1, MYCN, MYL4, NAGS, NCAPH, NDST3, NDUFAF3, NECTIN3, NECTIN4, NEIL1, NEK10, NEK11, NEK2, NELFE, NEUROD2, NEUROG2, NFIB, NFKB1, NFKBIE, NHERF4, NIPA1, NKAPL, NME5, NME7, NME8, NME9, NMS, NOXA1, NOXRED1, NPHP1, NRDC, NRN1, NSUN4, NSUN7, NT5C1B, NTRK1, NUB1, NUPR2, OAF, OAS1, OAS3, OAZ3, OC90, OCEL1, ODAD1, ODAD2, ODF2, OGFRL1, OPLAH, OPN3, OSBP2, OSBPL5, OSCP1, OSGIN1, OSTM1, OTOGL, OTOL1, OVOL1, P2RY2, PACRG, PALM, PALMD, PAPOLB, PAQR7, PAQR9, PARP14, PARP15, PARP9, PBX4, PCDH10, PCDH9, PCGF5, PDCD1, PDCL2, PDE11A, PDE4A, PDE7A, PDF, PDPN, PDZD9, PEBP4, PEX11B, PGAP6, PGGHG, PGK2, PGM5, PHF2, PHKG2, PHTF1, PHYHIPL, PIANP, PIAS1, PIK3CG, PIP4K2B, PKD2L2, PKDREJ, PKIB, PKMYT1, PLA2G4E, PLA2G7, PLAAT5, PLAC9, PLCD4, PLCZ1, PLEKHA6, PLEKHD1, PMEPA1, PNLIPRP3, PNPLA1, POC1B, POLE2, POLR3C, PORCN, POU2AF3, POU2F1, PPEF1, PPIL6, PPM1G, PPP1CC, PPP1R2, PPP1R42, PPP3CC, PPP4R3B, PRADC1, PRKCQ, PRKCZ, PRKN, PROCA1, PROM1, PROM2, PRR13, PRR30, PRRC1, PRRT3, PRRT4, PRSS41, PRX, PSD3, PSMC3IP, PSME4, PSORS1C2, PSTK, PTGES3L, PTGIR, PTH1R, PTPN20, PTPN6, PTPRR, PXDC1, QRICH2, RAB11FIP5, RAB32, RAB3B, RABIF, RAD9B, RALGPS2, RALYL, RANBP17, RARRES1, RASSF8, RB1CC1, RBPJ, RETREG2, RFX2, RFX4, RFX8, RGL3, RGS22, RGSL1, RHBDL2, RHCG, RHOV, RIBC2, RIMS1, RIN2, RNASE9, RNASEH2A, RNF126, RNF151, RNF17, RNF32, RNF38, RNF6, ROGDI, ROPN1, ROPN1L, RORB, RPGRIP1, RSAD1, RSAD2, RSPH1, RSPH14, RSPH9, RSPO1, RTBDN, RTN1, RUSC2, RWDD2A, RYR1, SACK1F, SALL2, SAMD11, SAMD15, SAMD4A, SAMD9L, SAXO2, SAYSD1, SCGB3A2, SCML4, SCN2B, SCN4B, SCNN1A, SCRG1, SDCCAG8, SEC14L2, SELENOV, SEMA3B, SEMA3F, SERP2, SFMBT1, SGCZ, SGF29, SGK1, SGPP2, SH2D2A, SH3GLB1, SH3RF2, SH3YL1, SHANK3, SHCBP1L, SHD, SHISA6, SHISA7, SI, SIAE, SIGLEC15, SLC10A6, SLC13A5, SLC16A12, SLC16A4, SLC16A7, SLC17A2, SLC22A16, SLC24A2, SLC25A27, SLC25A45, SLC26A8, SLC29A4, SLC2A3, SLC32A1, SLC35D2, SLC35G6, SLC36A3, SLC39A3, SLC44A5, SLC4A11, SLC4A3, SLC5A11, SLC6A13, SLC9C2, SLCO1A2, SLCO3A1, SLCO5A1, SLX4, SMDT1, SMG9, SMIM13, SMKR1, SMTNL2, SNUPN, SOCS2, SORCS1, SOX6, SP100, SPACA1, SPACA9, SPAG16, SPAG17, SPAG5, SPAG6, SPATA1, SPATA17, SPATA18, SPATA20, SPATA21, SPATA24, SPATA32, SPATA45, SPATA6, SPATA6L, SPATA7, SPATA9, SPATC1L, SPATS2, SPC24, SPCS1, SPDL1, SPECC1, SPEF1, SPEM2, SPESP1, SPINK2, SPIRE2, SPMAP2L, SPMIP7, SPP1, SPTBN2, SRPX, SRSF12, SSMEM1, ST3GAL2, ST8SIA2, STAP2, STARD10, STARD6, STAT4, STEAP2, STK17A, STK33, STKLD1, STPG1, STPG3, STRADA, STXBP5L, STYXL1, SUCO, SUN3, SURF6, SYCE2, SYCP2, SYN2, SYNC, SYNGR3, SYNPO2L, SYTL3, TAC4, TACC3, TAFA5, TAGLN2, TAPBPL, TASOR2, TBC1D16, TBC1D21, TBC1D9, TBX2, TCEA2, TCFL5, TCP11, TDRD5, TDRD6, TDRD7, TDRP, TEAD2, TECTA, TEKT1, TEKT2, TEKT3, TEKT5, TENT4B, TENT5B, TES, TESK2, TEX2, TEX35, TEX38, TEX9, TFB2M, TFPI, THSD1, THSD7A, TIMD4, TKTL2, TLCD1, TLR7, TMBIM4, TMC3, TMC5, TMEM100, TMEM130, TMEM144, TMEM151B, TMEM177, TMEM191C, TMEM202, TMEM210, TMEM221, TMEM232, TMEM255A, TMEM269, TMEM63C, TMEM70, TNC, TNFRSF14, TNFRSF1B, TNKS, TNNI3, TNNT1, TNRC6C, TOGARAM2, TP53INP1, TP53INP2, TP53TG5, TPBG, TPPP2, TRADD, TRANK1, TRIL, TRIM17, TRIM22, TRIM36, TRIM66, TRMT9B, TRPV3, TRPV5, TSACC, TSGA10, TSGA10IP, TSKS, TSNAXIP1, TSPAN7, TSSK2, TSSK3, TSSK4, TSSK6, TTC12, TTC23L, TTC29, TTC6, TTLL11, TTLL5, TTLL6, TTLL7, TTLL9, TUBA8, TUBB2A, TULP2, TXNDC2, UBA7, UBE2Q2, UBE2U, UBN1, UBXN10, UBXN11, UCP2, ULK2, ULK4, UPK1A, USP1, USP15, USP18, USP2, USP32, USP43, USP44, VCF1, VENTX, VPS26A, VPS37C, VRK2, VSIG10L, VWA3A, VWA3B, VWA5B1, WASHC5, WBP2, WDR54, WDR62, WDR87, WDR88, WDR93, WFDC10B, WNT6, XCR1, XDH, XRRA1, YBX1, YBX2, YBX3, YOD1, YPEL1, YPEL4, ZAR1L, ZBBX, ZBED8L, ZBTB3, ZBTB37, ZBTB7C, ZC2HC1B, ZC2HC1C, ZCWPW2, ZFAND4, ZFHX2, ZMYND10, ZMYND12, ZMYND15, ZNF24, ZNF296, ZNF324, ZNF488, ZNF574, ZNF646, ZNF671, ZNF672, ZNF7, ZNF713, ZNF804A, ZNHIT2, ZSWIM1, ZSWIM2
Column: 12864_2021_8099_MOESM3_ESM.csv--Gene_Symbol
Caption: following comparison pairs: adult vs. late juvenile (Additional file 2), late vs. early juvenile (**Additional file 3**)  Differentially expressed genes in fresh testicular tissue of late compared to early juvenile cat; Wald test, adjusted p-value < 0.05, absolute fold change > 2

Genes (1652): A2M, AAMDC, ABCF2, ABHD15, ABHD2, ABHD4, ACACB, ACE, ACHE, ACOT7, ACRV1, ACSL1, ACTA2, ACTC1, ACTL10, ACTL7B, ACTRT3, ACVRL1, ACYP1, ACYP2, ADAD1, ADAM11, ADAM28, ADCY1, ADCY4, ADD2, ADGB, ADGRG1, ADRM1, AFAP1, AFG1L, AGBL3, AGBL5, AGER, AGPAT2, AGPAT3, AIF1L, AIMP1, AJAP1, AK1, AK8, AKAP1, AKAP3, AKAP6, AKNA, ALB, ALDH1A3, ALDH2, ALLC, ALMS1, ALOXE3, ALX3, AMBP, ANGEL1, ANGPTL4, ANKAR, ANKEF1, ANKFN1, ANKK1, ANKRD35, ANKRD42, ANKS1B, ANO4, ANXA5, AOAH, AP1M2, AP2B1, APBB1IP, APLP1, AQP11, AQP7, AR, AREG, ARF5, ARG2, ARHGAP24, ARHGAP36, ARHGAP9, ARHGEF28, ARHGEF4, ARID2, ARID3A, ARL4A, ARL4C, ARL9, ARMC12, ARMC2, ARMCX2, ARMCX3, ARRDC1, ARTN, ASAP2, ASB11, ASB5, ASB9, ASPDH, ASPH, ASPM, ASPSCR1, ASRGL1, ASTE1, ASXL3, ATF3, ATG10, ATOSB, ATOX1, ATP1A1, ATP1A4, ATP2A3, ATP4A, ATP6V1E2, ATP7B, ATP8B2, ATPAF2, ATRX, ATXN2L, ATXN3, AUNIP, AURKAIP1, AURKB, AZIN2, B3GNT2, B4GALNT1, BACE1, BAG4, BAG5, BAIAP3, BBOX1, BBS7, BBS9, BCAM, BCAN, BCAT2, BCL2A1, BCL2L14, BEX3, BEX5, BFSP2, BHMT, BIN2, BIRC5, BPIFC, BRD10, BRINP1, BSCL2, BTBD6, BTG2, BTN1A1, C1QL1, C1QTNF3, C1QTNF6, C5, CA2, CACNA2D1, CAGE1, CALCOCO2, CALML4, CALR3, CAMK4, CAMKV, CAMP, CAMSAP2, CAPRIN2, CAPZB, CARHSP1, CARM1, CAST, CATSPER3, CATSPER4, CATSPERG, CATSPERQ, CATSPERT, CBLC, CBY2, CCDC116, CCDC126, CCDC13, CCDC136, CCDC146, CCDC150, CCDC154, CCDC157, CCDC160, CCDC166, CCDC169, CCDC171, CCDC175, CCDC178, CCDC180, CCDC181, CCDC183, CCDC187, CCDC24, CCDC27, CCDC28A, CCDC30, CCDC33, CCDC39, CCDC42, CCDC62, CCDC63, CCDC81, CCDC82, CCDC85C, CCDC88A, CCDC89, CCDC91, CCDC92, CCHCR1, CCKBR, CCNA1, CCNB1, CCNB2, CCNY, CCNYL1, CCSAP, CCSER2, CCT6B, CCT8L2, CD109, CD164L2, CD37, CD3E, CD6, CD72, CD80, CD99, CD99L2, CDC14A, CDC42EP5, CDCA2, CDCA3, CDCA7L, CDCP1, CDH1, CDH12, CDH3, CDH4, CDH6, CDK14, CDK18, CDK5RAP2, CDKL3, CDKL4, CDKN1A, CDKN1B, CDKN2A, CDKN2C, CDKN3, CDR2, CDS2, CDX1, CEBPA, CELA1, CELF6, CENPE, CENPP, CEP112, CEP120, CEP128, CEP152, CEP164, CEP41, CEP43, CEP57, CEP63, CEP76, CEP85L, CERT1, CES2, CES3, CFAP126, CFAP157, CFAP161, CFAP221, CFAP263, CFAP43, CFAP46, CFAP54, CFAP57, CFAP58, CFAP61, CFAP69, CFAP73, CFAP77, CFAP92, CFAP99, CH25H, CHAF1A, CHCHD3, CHD5, CHKA, CHN2, CHORDC1, CHRDL1, CHRM1, CHRNB2, CHST11, CHST14, CIB4, CILP, CIMAP2, CIMAP3, CIMIP2A, CIMIP4, CISD1, CITED1, CLCF1, CLCN4, CLDN3, CLDN34, CLDN5, CLDN9, CLEC12A, CLEC20A, CLIC5, CLIP1, CLIP4, CLMN, CLPB, CLU, CLVS1, CLXN, CMKLR2, CMPK1, CMTM6, CNBD2, CNGA3, CNGB3, CNIH2, CNIH3, CNKSR2, CNP, COA8, COCH, COIL, COL17A1, COL23A1, COL4A1, COL4A3, COL4A4, COL4A5, COLGALT2, COMP, COQ4, CORO2B, CORO6, CPA1, CPA5, CPEB3, CPEB4, CPN1, CPNE3, CPNE9, CPT1B, CPXM2, CRABP1, CRAT, CREM, CRIP2, CRISP2, CRYAB, CRYBB1, CSDC2, CSMD2, CSNK1G2, CSPG5, CSRNP3, CST3, CT83, CTDSPL, CTSF, CTXN1, CUBN, CWH43, DACH2, DAGLA, DAW1, DBNDD1, DBNDD2, DCAF1, DCDC2C, DCHS2, DCLK3, DCST1, DCST2, DCUN1D1, DCUN1D3, DDB2, DDR1, DDX20, DDX4, DEFB123, DENND1B, DERL3, DESI1, DEUP1, DGAT2, DGKH, DHRSX, DIAPH3, DIPK1B, DIRAS1, DLGAP1, DLGAP2, DNAAF11, DNAAF19, DNAH1, DNAH12, DNAH14, DNAH3, DNAH7, DNAH8, DNAI1, DNAJB1, DNAJB13, DNAJB5, DNAJC21, DNAJC28, DNAJC5G, DNALI1, DNASE1L3, DNASE2B, DNHD1, DNPEP, DOCK5, DOT1L, DPPA3, DPYSL2, DPYSL3, DPYSL4, DPYSL5, DRAM1, DRC1, DRC10, DRC11, DRC11L, DRC2, DRC3, DRC8, DRC9, DRD2, DRGX, DSC1, DSC2, DSCAML1, DSG2, DUS2, DUSP15, DUSP4, DUSP8, DYDC1, DYM, DYNLT2, DYRK3, DYSF, DZIP1, E2F8, ECH1, ECT2L, EDIL3, EDN1, EDNRA, EEF1A2, EEF1E1, EFCAB6, EFCC1, EFHB, EFHC1, EFR3B, EGR2, EGR3, EHD1, EHF, EIF5A2, ELAVL3, ELN, ELOVL6, EML3, ENDOG, ENKUR, ENO1, ENO4, ENOSF1, ENPP1, ENPP5, ENTHD1, ENTR1, EPB41L3, EPB41L4A, EPHA10, EPHA5, EPHA8, EPHB1, ERBB3, ERG28, ERICH2, ERICH3, ERLN, ESRP2, ETV2, EVX2, F3, FABP3, FADS2, FAIM2, FAM120C, FAM131B, FAM135B, FAM161A, FAM174B, FAM178B, FAM20A, FAM217A, FAM220A, FAM221A, FAM221B, FAM227A, FAM229A, FAM76A, FAM78A, FAM78B, FANK1, FAS, FAT2, FAXC, FBLN5, FBLN7, FBXO15, FBXO17, FBXO24, FBXO39, FBXW10B, FCHO1, FCHO2, FER1L5, FETUB, FEZ1, FEZF2, FGD3, FGF17, FHAD1, FHL2, FHL5, FHOD3, FIBIN, FKBP10, FLACC1, FLRT3, FMN1, FMN2, FN1, FNDC8, FOXJ1, FOXJ2, FOXM1, FOXO3, FRAS1, FRMD4B, FRMPD1, FSD1L, FSHR, FSIP1, FSIP2, FTCD, FXR1, G2E3, G6PC3, G6PD, GABRA2, GABRB2, GABRD, GABRQ, GALNT10, GALNT17, GALNTL5, GAMT, GANC, GAPDH, GAPDHS, GARIN1A, GARIN1B, GARIN5A, GARIN5B, GAS2, GAS7, GATM, GBA1, GBA2, GDAP1L1, GFER, GFRA1, GGPS1, GHITM, GID4, GIMAP8, GIT1, GIT2, GJA8, GK2, GKAP1, GLB1, GLDC, GLMP, GLP1R, GLRX2, GLT1D1, GLT6D1, GMCL1, GMFG, GNA14, GNB4, GNL1, GOLT1A, GPAT4, GPC1, GPC3, GPD2, GPN1, GPR27, GPR37, GPR65, GPR75, GPRASP1, GPRASP3, GPRC5B, GPRIN2, GPSM3, GPT2, GPX1, GRAMD2B, GRAP2, GRIK3, GRIN3A, GRIP1, GRK3, GRK4, GRM4, GRM8, GRP, GSDMA, GSKIP, GSPT2, GSTA4, GSTO2, GSTP1, GTF2A1L, GTF2F1, GTSF1, GUCY2D, HABP4, HAGHL, HAPLN1, HASPIN, HBEGF, HDAC11, HEATR4, HECW1, HEMGN, HEPHL1, HGS, HHATL, HIP1, HIPK1, HK1, HMBS, HMCN1, HMOX2, HNF1B, HNF4A, HOOK1, HOXA13, HOXB3, HP, HR, HRH1, HS3ST3A1, HSDL2, HSFX4, HSPA14, HSPA4L, HSPB1, HSPB6, HTR4, HTRA1, HUNK, HYAL3, HYDIN, ICA1, IDH2, IDUA, IFI30, IFT22, IFT27, IGF2BP1, IGSF22, IGSF23, IGSF9, IKZF2, IL12RB1, IL13RA2, IL1A, IL20RB, IL23R, IL31RA, IL6R, ILDR1, INCA1, INHA, INHBA, INO80C, INPP1, INPP4B, INPP5A, INPP5E, INSM1, INSRR, IPCEF1, IPO5, IQANK1, IQCE, IQCF3, IQCH, IQCM, IQCN, IQGAP2, IQSEC2, IRAK1BP1, IRS2, IRX4, ISM1, ISM2, ITGA2, ITGB1BP1, ITGB8, ITIH1, ITPRIPL1, JAK2, JAM2, JHY, KALRN, KATNAL1, KATNAL2, KCNA1, KCNA4, KCNB2, KCNE2, KCNH1, KCNH3, KCNJ4, KCNJ5, KCNK18, KCNQ1, KCNQ3, KCNT2, KCNU1, KEL, KIAA0408, KIAA2012, KIF15, KIF17, KIF21B, KIF26B, KIF27, KIF2B, KIF2C, KIF3A, KIF3B, KIF9, KIFAP3, KITLG, KLC3, KLF4, KLF5, KLHDC8B, KLHL13, KLK13, KLRG2, KNSTRN, KPNA1, KPNA7, KY, LAIR1, LAMC2, LAPTM5, LARP1B, LBHD1, LDHAL6A, LDOC1, LETM1, LETM2, LGALS1, LHX3, LIF, LIG3, LIMCH1, LIMK1, LIN37, LIN7A, LIPE, LIPH, LMF2, LMNTD1, LMNTD2, LMO1, LNPEP, LONRF2, LPAR5, LPGAT1, LPIN1, LPP, LRFN3, LRGUK, LRP2BP, LRRC1, LRRC10B, LRRC27, LRRC28, LRRC36, LRRC43, LRRC51, LRRC56, LRRC57, LRRC69, LRRC71, LRRC73, LRRC74A, LRRC75B, LRRC8B, LRRC8D, LRRCC1, LRRIQ3, LRRK2, LRRN3, LRRTM1, LRTM3, LRWD1, LSMEM2, LSP1, LTBP1, LTC4S, LTF, LUZP2, LYPLA1, LYRM7, LZTS3, MAD2L1BP, MAF, MAGED1, MAK, MAMDC2, MANEAL, MAP1B, MAP2, MAP3K13, MAP6, MAPK10, MAPK11, MAPK3, MAPK6, MAPT, MATCAP1, MATN3, MB, MBLAC1, MBNL2, MEA1, MED28, MEFV, MEMO1, MEPCE, METRN, METRNL, METTL22, MEX3C, MEX3D, MFHAS1, MFSD6, MGAT5, MISP3, MLF1, MMEL1, MMP11, MMP14, MMP15, MMP17, MMP24, MMP25, MNMIP1, MNS1, MORN2, MORN3, MPI, MPP2, MPP7, MPZL1, MPZL2, MRGBP, MRO, MROH2A, MROH7, MROH9, MRPS25, MRTFB, MS4A13, MSI2, MST1, MST1R, MTFR1, MTIF3, MTMR6, MTMR9, MUC1, MXRA5, MYADM, MYBL1, MYBPC1, MYCBPAP, MYCT1, MYH15, MYH6, MYL9, MYOCD, NAALAD2, NAB2, NACAD, NAGS, NAIP, NAPEPLD, NAT16, NAV2, NCAM2, NCAN, NCAPH2, NCF4, NCKIPSD, NCMAP, NDRG3, NDRG4, NDUFAF5, NEBL, NECAB1, NECAB3, NECTIN2, NECTIN3, NEDD9, NEFH, NEK10, NEK2, NELFE, NEO1, NEURL2, NEUROD2, NFAM1, NFE2L3, NHERF1, NIN, NINJ1, NKIRAS1, NLGN3, NLRP6, NME3, NME5, NOL4, NOTCH2, NOTCH4, NOX3, NOXRED1, NPB, NPC2, NPDC1, NPHP1, NPTX1, NR2F1, NR4A1, NRARP, NRDC, NREP, NRM, NRXN1, NSUN4, NSUN7, NT5E, NTAQ1, NTM, NTMT1, NTRK3, NUAK2, NUB1, NUPR2, NUTM1, NYAP1, OASL, OAZ3, OCEL1, ODAD2, ODAD4, ODF2, OPLAH, OPN3, OPTN, ORAI2, OSBP2, OSBPL8, OSCP1, OSER1, OSGIN1, OTOA, OTUB2, OTUD7A, OVOL2, P2RX2, P2RX7, P3H1, P4HA3, PABPC5, PACRG, PACRGL, PACSIN1, PAFAH1B1, PALM3, PAM, PANX2, PAPOLB, PAPSS2, PAQR3, PAQR5, PAQR7, PAQR9, PARD6A, PARP10, PAX3, PCDH10, PCDH11X, PCDH17, PCDH20, PCGF5, PCSK4, PDCL2, PDE1A, PDE4A, PDE6H, PDE7A, PDF, PDK4, PDZD9, PDZK1, PDZRN3, PEBP4, PEDS1, PEG10, PFKFB2, PGAP6, PGK1, PGLYRP3, PGRMC1, PHACTR1, PHF2, PHKG2, PHLDA1, PHLPP1, PHTF1, PI4K2B, PIANP, PIGN, PIK3C2G, PIM1, PIP5KL1, PIPOX, PITPNM1, PKD1L1, PKD2, PKD2L2, PKIA, PKIB, PKLR, PLA2G4A, PLA2G4E, PLA2G6, PLAAT5, PLB1, PLBD1, PLCB1, PLCD4, PLCL2, PLCXD3, PLCZ1, PLEKHA6, PLEKHD1, PLEKHO1, PLIN1, PLK1, PLK5, PLP1, PLPP6, PLPPR2, PLPPR4, PMEL, PNPLA1, POC1A, POC1B, PODN, POFUT4, POLB, POLL, POLR3C, POPDC2, POU2F1, POU3F2, PPARA, PPEF1, PPIL6, PPM1J, PPP1R11, PPP1R2, PPP1R42, PPP1R8, PPP2R2B, PPP2R2C, PPP3R1, PRAF2, PRDX2, PREP, PRKAA1, PRKAR2A, PRKCD, PRKCG, PRKCQ, PRKD1, PRKX, PRND, PROCA1, PROM1, PROX1, PRR13, PRR15, PRR30, PRR32, PRSS16, PRTG, PSMB10, PSME3IP1, PSME4, PSMF1, PTCH1, PTH1R, PTP4A1, PTPN11, PTPRJ, PVRIG, PWWP2B, PXYLP1, RAB11FIP5, RAB26, RAB32, RAB3IL1, RAB6B, RABIF, RAD18, RAD51D, RAD9A, RALGPS1, RALYL, RANGAP1, RAP2B, RASIP1, RASSF2, RASSF4, RASSF7, RASSF8, RBKS, RBM38, RBM4B, RCAN3, RCC1, REC8, REEP2, REEP6, RELB, REM1, RFX1, RFX3, RFX8, RGCC, RGN, RGS12, RGS18, RGS2, RGS22, RGSL1, RHCG, RHOQ, RIBC2, RIGI, RIN1, RNASE9, RNASEH2A, RNF122, RNF126, RNF128, RNF138, RNF146, RNF151, RNF19B, RNF32, RNF38, ROBO2, ROPN1, ROPN1L, ROR2, RPGRIP1, RPS6KC1, RRAGD, RRAS, RSPH1, RSPH14, RSPH3, RTKN2, RUFY2, RUNX1T1, RUSC2, RXRG, S100A1, SACK1B, SACK1E, SACK1F, SALL3, SAMD11, SAMD15, SAMD4A, SAP130, SARDH, SAXO2, SAYSD1, SCARB2, SCCPDH, SCD5, SCLT1, SCML4, SCN11A, SCN1A, SCN4B, SCN5A, SCNN1A, SCUBE3, SDC3, SDS, SEC14L2, SELENBP1, SELENOV, SEMA3B, SEMA3C, SEMA5A, SEMA6D, SEMA7A, SERP2, SERTAD4, SGCZ, SGF29, SGK1, SGSM2, SH3BP5, SH3D19, SH3GL2, SH3GL3, SH3GLB1, SH3RF2, SH3RF3, SHANK2, SHISA4, SHISA6, SHISA7, SHROOM2, SIAH2, SIX4, SKOR1, SLC10A6, SLC13A5, SLC16A14, SLC16A7, SLC19A1, SLC1A2, SLC22A16, SLC22A17, SLC24A2, SLC24A3, SLC25A22, SLC25A37, SLC25A4, SLC25A46, SLC25A6, SLC2A4, SLC30A3, SLC30A4, SLC30A7, SLC31A2, SLC32A1, SLC34A2, SLC35G6, SLC36A3, SLC37A1, SLC38A9, SLC3A1, SLC41A1, SLC44A2, SLC44A5, SLC49A3, SLC4A11, SLC4A5, SLC66A2, SLC6A13, SLC6A5, SLC7A10, SLC9A9, SLCO5A1, SLFN14, SLIT1, SLITRK5, SLX1A, SLX4, SMARCA1, SMKR1, SMPD3, SMPX, SNCAIP, SNN, SNTA1, SNTB1, SOCS2, SOCS5, SORBS2, SOSTDC1, SOX13, SOX30, SOX4, SOX5, SOX6, SP7, SPACA1, SPACA9, SPAG16, SPAG17, SPAG4, SPAG5, SPAG8, SPARC, SPATA1, SPATA16, SPATA17, SPATA18, SPATA20, SPATA21, SPATA24, SPATA25, SPATA32, SPATA33, SPATA45, SPATA6, SPATA6L, SPATA7, SPATA9, SPATC1, SPATC1L, SPATS1, SPC24, SPCS1, SPECC1, SPEF1, SPEF2, SPEM2, SPINK2, SPIRE1, SPMAP2L, SPMIP7, SPTBN2, SPTBN4, SRPK1, SRPK2, SRPX, SRR, SRRM3, SRSF12, SSBP2, SSX2IP, ST6GALNAC2, ST6GALNAC3, ST6GALNAC6, ST8SIA2, STAC2, STAC3, STAG2, STAM2, STARD10, STARD6, STAT4, STC1, STEAP3, STK17A, STK33, STK35, STK36, STK39, STKLD1, STON2, STPG1, STPG3, STRADA, STRIP2, SUGT1, SUMF1, SUMO2, SUN3, SV2A, SWI5, SYMPK, SYN1, SYNE1, SYNE2, SYNJ2, SYNPO2L, SYT11, TAC3, TAF10, TAFA1, TAGLN, TASOR2, TBATA, TBC1D1, TBC1D21, TBC1D4, TBX1, TBX4, TCEA2, TCEAL4, TCF24, TCFL5, TCP11, TDRD7, TDRP, TEKT2, TEKT5, TENM2, TENT4B, TENT5C, TES, TESC, TESPA1, TET2, TEX2, TEX35, TEX38, TFAM, TFAP2A, TFB2M, TFEB, TFPI, TFR2, THAP10, THAP8, THBS1, THEM4, TICAM1, TIMD4, TLCD1, TLCD3A, TLCD3B, TMC3, TMC4, TMC5, TMC7, TMED6, TMEM117, TMEM120B, TMEM130, TMEM144, TMEM178B, TMEM191C, TMEM200B, TMEM210, TMEM229B, TMEM232, TMEM269, TMEM38A, TMEM47, TMEM53, TMEM63C, TMEM74B, TMEM81, TMEM86A, TMF1, TMLHE, TNC, TNFAIP2, TNFRSF11A, TNFRSF12A, TNKS, TNNT1, TNRC6C, TOGARAM2, TOM1, TOM1L1, TOMM34, TOX, TP53INP2, TP53TG5, TPGS2, TPH1, TPPP2, TRADD, TRIM13, TRIM17, TRIM36, TRIM59, TRIM66, TRIM8, TRMT9B, TRNP1, TSACC, TSC22D4, TSGA10, TSGA10IP, TSHZ2, TSKS, TSLIG3C, TSNAXIP1, TSPAN1, TSPAN10, TSPAN6, TSR2, TSSK2, TSSK3, TSSK4, TSSK6, TTBK1, TTBK2, TTC12, TTC16, TTC21A, TTC23, TTC23L, TTC29, TTC6, TTC7A, TTL, TTLL11, TTLL5, TTLL7, TUBA4A, TUBA8, TULP2, TULP3, TXK, TXNDC17, TXNDC2, UBC, UBE2J1, UBE2N, UBE2Q2, UBE2QL1, UBE2U, UBQLN2, UBXN11, UBXN6, UCMA, UGGT2, ULK4, UNC13C, UNC45B, UNC5A, UPK2, UPK3BL2, USH1G, USP13, USP15, USP2, USP25, USP28, USP38, USP44, USP51, VARS1, VASH2, VAT1L, VCF1, VCL, VPS13C, VPS26A, VPS37C, VRK3, VSTM4, VTN, VWA1, VWA3A, VWA3B, VWA5B1, VWC2, VWCE, VWDE, WASHC3, WBP2NL, WDFY4, WDR49, WDR88, WFDC2, WFDC3, WFIKKN2, WNT3, WWC3, XCR1, XPNPEP1, XRRA1, YBX1, YBX2, YBX3, YIPF4, YJU2B, YOD1, ZBBX, ZBTB3, ZBTB37, ZC2HC1B, ZC2HC1C, ZC3H14, ZC4H2, ZDHHC2, ZDHHC3, ZDHHC4, ZFAND4, ZFHX2, ZHX3, ZIC4, ZMAT3, ZMIZ2, ZMYND15, ZNF114, ZNF140, ZNF185, ZNF219, ZNF296, ZNF423, ZNF483, ZNF488, ZNF574, ZNF599, ZNF646, ZNF713, ZNF853, ZNHIT2, ZNRF3, ZP1, ZSWIM2, ZSWIM9
Column: 12864_2021_8099_MOESM2_ESM.csv--Gene_Symbol
Caption: using the new three groups with the following comparison pairs: adult vs. late juvenile (**Additional file 2**)  Differentially expressed genes in fresh testicular tissue of adult compared to late juvenile cat; Wald test, adjusted p-value < 0.05, absolute fold change > 2

Genes (38): BMPR1A, CLCN3, CLCN5, DENND4C, ERBB4, FAM199X, FOSB, GTF2A1, GXYLT1, MDM4, MIGA1, MON2, NCOA2, NEMF, NFAT5, NSFL1C, PAK2, PHACTR2, PIKFYVE, PRRG1, PTAR1, RAPGEF6, RPS6KB1, SBNO1, SLC25A36, SLC35A3, SP4, STAG1, STX17, SUZ12, TBC1D23, TMEM41B, TRIP11, UBXN7, WDFY3, WNK3, ZFP36, ZNF483
Column: 12864_2021_8099_MOESM6_ESM.xlsx-Supplementary_file_6_1-6_1_Genes_affected_by_vitrification_independent_of_age_likelihood_ratio_test_condition_effect_adjusted_p-value_0_05
Caption: coding, 2 pseudogenes and 3 upregulated (all protein coding) in vitrified vs. fresh tissue (**Additional file 6**)  Genes affected by vitrification independent of age; likelihood ratio test, condition effect, adjusted p-value < 0.05 (Sheet-1). Genes responsive to vitrification protocol in adult (Sheet-2) and juvenile (Sheet-3) samples; likelihood ratio test, p-value < 0.05, absolute fold change > 1.5

Paper: PMC8611880
